Gene lists read by software from the paper's tables and supplementary files (Rummagene). Names were converted to human gene symbols, whatever the organism studied; row order is not kept.

Genes (183): ABCC4, ACSM2A, ADGRB3, AHCTF1, ANK3, ANKRD7, ANO10, ARHGAP28, ARHGAP5, ARVCF, ASPM, ATG9A, ATP2B2, BAZ2B, BFSP1, BLTP1, BRAF, BRD3, C5, CACNA1H, CAMSAP3, CAPN13, CATSPERB, CCBE1, CD163L1, CDH20, CDH23, CELSR1, CENPE, CFAP43, CFAP47, CFAP65, CLIP2, COL1A2, COL4A2, CSF1R, CSNK1G3, CTR9, DDX54, DENND2C, DNAAF1, DNAH11, DNAH2, DNAH6, DPRX, EFCAB3, EFTUD2, EPHA6, ERCC3, EYS, FAAH2, FAM131B, FAT4, FLG, FMN2, FMO1, FPGS, FRAS1, FREM1, GABRA4, GHR, GKN1, GNA11, GPR158, GRIK5, GRM6, HIVEP3, HPN, IL1RAPL1, INSM2, IZUMO1, KAT6B, KCNT1, KCTD20, KIF1B, KIF21B, KRIT1, KRTAP10-5, LEPR, LIMCH1, LRRC74A, MAGEC1, MAOB, MAP2K1, MAP3K21, MDGA1, MED13, MESP2, MFSD6L, MRC2, MUC6, MYLK, MYO5B, MYOZ3, MYT1L, NAALAD2, NAPSA, NCAM2, NES, NLRP3, NPAP1, NRDC, NRXN3, NUP205, OR10J5, OR1N2, OR2J1, OR2T2, OR4K14, OR4K5, OR51L1, OTOGL, PAX7, PCMTD1, PDE4DIP, PDHA2, PLIN4, PPRC1, PRAMEF4, PRDM2, PRMT2, PTP4A1, RBMX, RGS7, RHOA, RIC3, ROBO4, RPE65, RTL1, S100A3, SALL1, SALL3, SALL4, SANBR, SBNO2, SCD, SCLT1, SCN1A, SCN3A, SELENOO, SEMA3E, SEMA5A, SERPINB3, SERPINH1, SIGLEC12, SIK2, SIRPB1, SKP2, SLC14A2, SLC29A2, SLC30A8, SLITRK6, SNTG2, SOX5, SPTA1, SYNE1, TENM1, TERF1, TFEC, TG, TJP1, TM9SF1, TMEM132C, TMEM176B, TNN, TPTE2, TREML2, TRIM10, TRPC6, USP31, UTRN, VCAN, VNN1, WFS1, XIRP2, XRCC1, ZBED2, ZCCHC7, ZFX, ZKSCAN5, ZNF117, ZNF430, ZNF585A
Column: Table_2.xlsx-coefficient-Table_S2_List_of_genes_and_corresponding_coefficient_of_linear_SVC
Caption: each feature was obtained, and the score was calculated according to the formula in **Table S2**  Click here for additional data file

Paper: PMC9887306
